Paper: PMC4154648
Gene lists read by software from the paper's tables and supplementary files (Rummagene). Names were converted to human gene symbols, whatever the organism studied; row order is not kept.

Column: pcbi.1003801.s039.docx-0-HGNC_symbol
Caption: Genes in the Melanoma KEGG pathway selected by IMPACT for the CRISPR-Cas9 screen analysis. Full list of the 35 genes selected by IMPACT belonging to the Melanoma KEGG pathway annotation.(DOCX)  Click here for additional data file
Genes (10): AKT2 E2F2 EGFR CDKN2A CDH1 FGF10 FGF19 AKT3 EGF FGF20

Column: pcbi.1003801.s039.docx-0-HGNC_symbol_1
Genes (10): MAP2K1 MAPK3 IGF1 MAPK1 MDM2 FGF21 HRAS FGF8 FGFR1 FGF3

Column: pcbi.1003801.s039.docx-0-HGNC_symbol_2
Genes (10): PIK3R1 PIK3CB MET MITF NRAS PDGFD PDGFRB PDGFA PDGFB PIK3CD

Column: pcbi.1003801.s039.docx-0-HGNC_symbol_3
Genes (5): PIK3R5 PIK3R3 RB1 RAF1 TP53

Column: pcbi.1003801.s040.docx-0-HGNC_symbol
Caption: Genes in the MAPK KEGG pathway selected by IMPACT for the CRISPR-Cas9 screen analysis. Full list of the 97 genes selected by IMPACT belonging to the MAPK KEGG pathway annotation.(DOCX)  Click here for additional data file
Genes (20): DUSP6 DUSP3 CRKL ATF2 CASP3 DUSP8 ECSIT CHUK CACNA2D4 CACNB1 DUSP1 AKT2 DAXX BDNF CACNA2D2 CACNB4 DUSP2 ACVR1C AKT3 EGF

Column: pcbi.1003801.s040.docx-0-HGNC_symbol_1
Genes (20): FGF19 MAP3K1 JUN FGF10 MAP2K7 IKBKB FGF20 MAP2K1 GADD45G MAP3K11 FGF8 FLNA HRAS FGF3 FGF21 FLNB FGFR1 EGFR ELK4 IL1R2

Column: pcbi.1003801.s040.docx-0-HGNC_symbol_2
Genes (20): NFKB1 MAPK3 MRAS MAP3K8 MAPK8IP3 NFATC4 MAPK1 MAPT MEF2C MAPK11 MAP3K7 NFKB2 NLK MAPK14 NFATC2 NRAS MAPK8 MAP4K1 MAPK10 NTF3

Column: pcbi.1003801.s040.docx-0-HGNC_symbol_3
Genes (20): PPP3CA PLA2G6 PAK2 PLA2G2E PLA2G3 NTRK1 PPM1A PTPRR PLA2G2F PLA2G5 PDGFB RAF1 PDGFRB PRKACG PDGFA PTPN7 PAK1 PRKX PRKACB PLA2G1B

Column: pcbi.1003801.s040.docx-0-HGNC_symbol_4
Genes (17): SOS2 RPS6KA2 RPS6KA6 RAPGEF2 RASGRF1 RPS6KA4 RELB STK3 TRAF2 RPS6KA1 TAB1 TP53 TRAF6 TGFB1 TGFB2 RASGRP1 RELA
